Gene lists read by software from the paper's tables and supplementary files (Rummagene). Names were converted to human gene symbols, whatever the organism studied; row order is not kept.

Genes (7): ACTB, NEFM, NPY, SEPTIN7, SYT4, TPR, TUBB
Column: 1471-2164-13-46.nxml--Genes
Caption: SHSY5Y cells by real-time PCR. Results obtained from these analyses are shown in Table **4**  Gene expression after real-time PCRNEFMTUBBSEPT7SYT4NPY

Genes (82): ACTB, ANAPC13, APMAP, ATP5MG, ATP6V0B, AZI2, CALM2, CCT3, CD24, CHRNA3, COG4, CSNK2B, DKK1, DNAJC25-GNG10, EEF1A1, EGR1, EIF4E, FTL, GAPDH, GSTP1, HIGD1A, HSP90AA1, HSPA8, JPT1, KAT5, LDHB, LMO1, MDH1, MLLT11, MORF4L1, MRPL42, MRPS7, MT-ATP6, MT-CO2, MT-CO3, MT-ND4, NDUFC1, NDUFS2, NOL11, NPY, NREP, PCF11, PDIA6, PGK1, PPP4R3B, PRDX3, PSMB6, PSMC5, RGS5, RNPC3, RPL27A, RPL3, RPL31, RPL4, RPL41, RPS14, RPS4X, RPS6, SEC61B, SEPTIN7, SF3B6, SPAG7, SPCS1, SPCS2, SRP9, SSR1, STMN2, STRN3, SUMO2, SYT4, THAP5, TIMM17A, TMED10, TMEM167A, TMEM9, TPR, TUBB, TUBB2A, UQCRH, YPEL5, ZCCHC17, ZMAT5
Column: 1471-2164-13-46.nxml--Gene_Symbol
Caption: SHSY5Y cells by real-time PCR. Results obtained from these analyses are shown in Table **4**  Gene expression after real-time PCRNEFMTUBBSEPT7SYT4NPY

Genes (5): NEFM, NPY, SEPTIN7, SYT4, TUBB
Column: 1471-2164-13-46.nxml--Unnamed_0
Caption: SHSY5Y cells by real-time PCR. Results obtained from these analyses are shown in Table **4**  Gene expression after real-time PCRNEFMTUBBSEPT7SYT4NPY

Paper: PMC3296583
